Paper: PMC9874607
Source: Rummagene, which extracts columns of genes from supplementary tables. Genes are given as human symbols even where the study used another organism, and not in the table's order.

Column: CPZ1-2-0-s004.xlsx-Supplementary-File-3-Dosage-Rec-Gene
Genes (19): CACNA1S CFTR CYP2B6 CYP2C19 CYP2C9 CYP2D6 CYP3A5 CYP4F2 DPYD G6PD HLA-A HLA-B IFNL3 NUDT15 RYR1 SLCO1B1 TPMT UGT1A1 VKORC1

Column: CPZ1-2-0-s001.docx-9-Gene
Genes (7): HLA-A HLA-B HLA-C HLA-DPB1 HLA-DQA1 HLA-DQB1 HLA-DRB1

Column: CPZ1-2-0-s005.xlsx-Sheet1-CLINGEN_GENE_ID__HGNC
Genes (849): A2ML1 AARS1 AASS ABCD1 ABCG5 ABCG8 ABHD12 ACAD8 ACAD9 ACADL ACADM ACADS ACADSB ACADVL ACAT1 ACSL4 ACTA1 ACTA2 ACTC1 ACTG1 ACTN2 ACVRL1 ADAMTS13 ADAR ADCY1 ADGRV1 ADNP AFF2 AGPS AHCY AIFM1 AKAP9 ALDH4A1 ALDH6A1 ALDH7A1 ALG13 ALG8 ALG9 ALK ALMS1 ALPK3 AMT ANK2 ANKRD1 ANKRD11 ANKRD26 ANO5 ANO6 AP1S2 AP3B1 AP3D1 APC APOB AQP5 ARG1 ARHGEF6 ARHGEF9 ARID1B ARL13B ARL2BP ARPC1B ARX ASL ASNS ASS1 ATF6 ATM ATP5MK ATP6V1B1 ATP7A ATP7B ATRX AUH AUTS2 AXIN2 BAG3 BAP1 BARD1 BCAT2 BCKDHA BCKDHB BCKDK BCL11A BCS1L BDP1 BGN BIN1 BLK BLM BMPR1A BRAF BRCA1 BRCA2 BRIP1 BRWD3 BSND BTD BUB1B C1QB CA5A CABP2 CACNA1C CACNA1D CACNA1H CACNA2D1 CACNB2 CACNB4 CALR3 CASK CASQ2 CBL CBS CC2D1A CCDC50 CCDC78 CD164 CD3E CDC14A CDC73 CDH1 CDH2 CDH23 CDK4 CDKL5 CDKN1B CDKN2A CEACAM16 CEBPA CEMIP CEP57 CEP78 CFL2 CHD1L CHD2 CHD7 CHD8 CHEK1 CHEK2 CHRNA4 CIB2 CISD2 CLCN4 CLDN14 CLIC5 CLN8 CLPP CLRN1 CNTNAP2 COCH COL11A2 COL2A1 COL3A1 COL4A5 COL4A6 COL9A1 COL9A2 COL9A3 COX10 COX15 CPS1 CPT1A CPT2 CREBBP CRYM CSRP3 CTF1 CTH CTNNA1 CTNNA3 CUL4B CYLD DBT DCDC2 DDB2 DDX3X DDX41 DEPDC5 DES DHCR7 DIABLO DIAPH1 DIAPH3 DICER1 DIS3L2 DLD DLG3 DMGDH DMXL2 DNM1 DNM2 DNMT1 DSC2 DSG2 DSP DSPP DTNA DYRK1A DYSF EARS2 ECHS1 EDN3 EDNRB EEF1A2 EFEMP2 EFHC1 EGFR EHMT1 ELANE ELMOD3 ENG EPCAM EPHX1 EPM2A EPS8 EPS8L2 ERCC2 ERCC3 ERCC4 ERCC5 ESPN ESRRB ETFA ETFB ETFDH ETHE1 ETV6 EXO1 EXT1 EXT2 EYA1 EYA4 F10 F11 F12 F13A1 F13B F2 F5 F7 F8 F9 FAH FAN1 FANCA FANCC FANCE FANCF FANCG FANCL FARS2 FBN1 FBN2 FERMT3 FGA FGB FGD1 FGD4 FGF3 FGFR3 FGG FH FKRP FKTN FLAD1 FLCN FLNA FLNC FMO3 FMR1 FOLR1 FOXE3 FOXG1 FOXI1 FOXP1 FOXP2 FOXRED1 FTSJ1 FXN GAA GABRA1 GABRB3 GABRG2 GALNT12 GAMT GATA2 GATA3 GATAD1 GATM GBA1 GCDH GCK GDAP1 GDI1 GEN1 GFI1B GFM1 GFM2 GIPC3 GJA1 GJB1 GJB2 GJB3 GJB6 GLA GLDC GLUL GNAO1 GNB4 GNMT GNPAT GP1BA GP1BB GP6 GP9 GPC3 GPD1L GPSM2 GREM1 GRHL2 GRIA3 GRIN1 GRIN2A GRIN2B GRIN2D GRXCR1 GRXCR2 GSDME GSS GSTZ1 GTPBP3 HAAO HACD1 HADH HADHA HADHB HARS1 HARS2 HCN4 HDAC8 HEXA HGD HGF HIBCH HMGCL HMGCS2 HNF1A HNF1B HNF4A HNRNPK HOMER2 HOXA1 HPD HPRT1 HPS1 HPS3 HPS4 HRAS HSD17B10 HSD17B4 HUWE1 IARS2 IDS IDUA IL1RAPL1 ILDR1 ILK INS IQSEC2 ITGA2B ITGB3 ITK IVD JPH2 JUP KARS1 KAT6B KBTBD13 KCNA2 KCNB1 KCND3 KCNE1 KCNE3 KCNE5 KCNH2 KCNJ10 KCNJ11 KCNJ8 KCNQ1 KCNQ2 KCNQ4 KCNT1 KCTD7 KDM5C KIF1A KIT KITLG KLF10 KLF11 KLHL40 KLHL41 KRAS KYNU L1CAM LAMA4 LAMB1 LAMP2 LARS2 LBR LDB3 LGI1 LHFPL5 LITAF LMAN1 LMNA LMOD3 LOX LOXHD1 LPIN1 LRPPRC LRRC10 LRTOMT LYST LZTR1 MAGI2 MAN1B1 MAOA MAP2K1 MAP2K2 MAP3K20 MARVELD2 MAT1A MAT2A MBD5 MBTPS2 MCCC1 MCCC2 MCM2 MCPH1 MECP2 MED12 MED23 MEF2C MEGF10 MEN1 MET MFAP5 MIB1 MID1 MITF MLH1 MLH3 MLYCD MMACHC MMUT MRAS MRE11 MRPS34 MSH2 MSH3 MSH6 MSRB3 MSX2 MTFMT MTHFR MTM1 MTMR2 MUTYH MYBPC3 MYH11 MYH14 MYH2 MYH6 MYH7 MYH9 MYL1 MYL2 MYL3 MYLK MYLK2 MYO15A MYO18B MYO1A MYO1C MYO1F MYO3A MYO6 MYO7A MYO9A MYOM1 MYOZ2 MYPN NADK2 NAGS NARS2 NBEAL2 NBN NDP NDUFA1 NDUFA10 NDUFA12 NDUFA2 NDUFA9 NDUFAF4 NDUFS1 NDUFS3 NDUFS4 NDUFS7 NDUFS8 NDUFV1 NDUFV2 NEB NEXMIF NEXN NF1 NF2 NFKBIZ NGLY1 NHP2 NHS NIPBL NLGN3 NLGN4X NOTCH1 NPPA NRAS NRXN1 NSD1 NSDHL NSUN2 NUBPL OAT OBSCN OCRL OFD1 ORAI1 OSBPL2 OTC OTOA OTOF OTOG OTOGL P2RX2 PACS1 PAH PAK3 PALB2 PAX3 PCCA PCCB PCDH15 PCDH19 PCSK9 PDGFRA PDHA1 PDLIM3 PDZD7 PET100 PET117 PEX1 PEX10 PEX11B PEX12 PEX13 PEX14 PEX16 PEX19 PEX2 PEX26 PEX3 PEX5 PEX6 PEX7 PHF6 PHF8 PHGDH PIGA PIK3CA PIK3R1 PJVK PKD1 PKD2 PKP2 PLA2G4A PLG PLN PLP1 PMS1 PMS2 PNKP PNPT1 POGZ POLD1 POLE POLH POMGNT1 POMGNT2 PORCN POU3F4 POU4F3 PPP1CB PQBP1 PRDM16 PRICKLE1 PRKAG2 PRKAR1A PRKCSH PRKG1 PROC PRODH2 PROS1 PRPS1 PRRT2 PRSS1 PSAT1 PSD3 PSEN2 PSPH PTCD3 PTCH1 PTCH2 PTCHD1 PTEN PTPN11 PTPRJ PTPRQ PTS PURA PYCR1 PYROXD1 QDPR RAB28 RAB39B RAD21 RAD50 RAD51C RAD51D RAF1 RAI1 RANGRF RASA1 RASA2 RASGRP2 RB1 RBM20 RBM8A RDX RECQL RECQL4 RELN RET RHBDF2 RINT1 RIPOR2 RIT1 RNF43 ROR1 RPE65 RPL10 RPS10 RPS20 RPS24 RPS6KA3 RRAS RRAS2 RUNX1 RYR2 RYR3 S1PR2 SARDH SBDS SCARB2 SCN10A SCN1A SCN1B SCN2A SCN2B SCN3B SCN4B SCN5A SCN8A SCN9A SCO2 SDHA SDHAF1 SEC61B SEMA4A SERPINB6 SERPINB8 SERPINC1 SGCA SGCB SGCD SGCG SHANK2 SHANK3 SHOC2 SHROOM4 SIK1 SIX1 SIX5 SKI SLC16A2 SLC17A8 SLC19A3 SLC1A1 SLC22A5 SLC25A15 SLC25A19 SLC25A20 SLC25A22 SLC25A4 SLC25A46 SLC26A2 SLC26A4 SLC26A5 SLC2A1 SLC2A10 SLC36A2 SLC3A1 SLC44A4 SLC52A1 SLC52A2 SLC52A3 SLC6A4 SLC6A8 SLC7A9 SLC9A6 SLC9A9 SLITRK6 SLMAP SLX4 SMAD2 SMAD3 SMAD4 SMARCA1 SMARCA4 SMARCB1 SMARCE1 SMC1A SMC3 SMPX SMS SNAI2 SNTA1 SOS1 SOS2 SOX10 SOX9 SPEG SPRED1 SPTAN1 SRPX2 ST3GAL3 STAC3 STIM1 STK11 STRC STXBP1 SUCLA2 SUCLG1 SUFU SUOX SURF1 SYN1 SYNE4 SYNGAP1 SYP TACO1 TAT TBC1D24 TBL1XR1 TBX20 TCAP TCF4 TCOF1 TDO2 TECTA TERT TGFB2 TGFB3 TGFBR1 TGFBR2 TH TIMM8A TJP1 TJP2 TMC1 TMEM132E TMEM43 TMIE TMPO TMPRSS3 TMTC2 TNC TNNC1 TNNC2 TNNI3 TNNI3K TNNT1 TNNT2 TNNT3 TP53 TPM1 TPRN TRAPPC9 TRDN TRIM63 TRIOBP TRPM4 TSC1 TSC2 TSFM TSPAN7 TSPEAR TTC19 TTN TTR TUBB4B TUSC3 UBE2A UBE3A UPF3B UQCRQ USH1C USH1G USH2A VCL VHL VKORC1 VPS13B VPS8 WAS WBP2 WDR45 WFS1 WHRN WRAP53 WRN WT1 XPA XPC XRCC2 XRCC4 YARS1 ZDHHC9 ZEB2 ZNF292 ZNF711 ZNF81

Column: CPZ1-2-0-s005.xlsx-Sheet1-OMIM_Approved_Symbol; CPZ1-2-0-s005.xlsx-Sheet1-OMIM_Ensembl_Gene_ID
Genes (985): A2M ABCA5 ABCB4 ABCC1 ABCC9 ABCD1 ABCD3 ABL1 ABO ACACA ACAT1 ACAT2 ACD ACER3 ACHE ACKR1 ACO2 ACTA1 ACTB ADAM17 ADAM22 ADCY1 ADCY6 ADD3 ADGRV1 ADRA2C ADRB1 ADSL AFP AHCY AHR AHSG AIPL1 AK1 AK7 AKT1 ALAD ALB ALDH18A1 ALDOA ALG14 ALG2 AMBN AMPD2 AMTN ANG ANTXR1 AP3D1 APC APC2 APCS APOA5 APOB APOE APP APRT AQP3 ARCN1 ARHGEF1 ARHGEF10 ARHGEF2 ARL6IP1 ARNT2 ASCL1 ASNS ASPNAT ASPSCR1 ASS1 ATG5 ATP11C ATP13A2 ATP2B3 ATP5F1A ATP6AP2 ATP7A ATPAF2 ATR ATXN10 AUTS2 AVP AXIN1 B2M B3GAT3 B9D1 B9D2 BBIP1 BBS12 BCAM BCAT2 BCHE BCL10 BCL2 BCO1 BCR BDP1 BGN BHLHA9 BLNK BLOC1S6 BMP1 BMS1 BNC1 BRAF BRDT BRIP1 C19orf12 C2 C3 C4A C4B CA2 CA5A CACNG2 CALCR CALCRL CALR CAMK2A CAMK2G CARTPT CASP8 CASR CAT CAV1 CAV3 CBFB CBL CBS CBX2 CCDC78 CCDC88A CCDC88C CCND1 CCNK CD164 CD207 CD247 CD3D CD4 CD40LG CD59 CD8A CDC6 CDH1 CDH15 CDH23 CDH3 CDK5 CDK6 CEBPA CENPE CENPT CEP19 CEP290 CEP43 CEP63 CERS1 CFAP43 CFAP44 CFAP70 CFB CFI CFTR CHCHD10 CHP1 CHRNB1 CHRNB2 CHRND CHRNG CHST11 CHST8 CIBAR1 CIDEC CITED2 CLCNKA CLCNKB CLEC7A CLIC5 CLPX CLRN1 CLTC CNKSR2 CNTN1 CNTN2 COA3 COA5 COCH COG2 COL11A1 COL11A2 COL12A1 COL13A1 COL1A1 COL1A2 COL3A1 COL4A1 COL4A3 COL4A4 COL4A5 COL4A6 COL5A2 COL6A2 COL6A3 COL9A1 COL9A2 COPB2 COQ7 COX14 COX5A COX6A1 COX8A COXFA4 CP CPAP CPS1 CPT1C CPT2 CRAT CRBN CREB1 CREBBP CRTC1 CRYBA1 CRYBA2 CRYBB2 CSF1R CSF2RA CSNK2A1 CSRP3 CST3 CST6 CTH CTNS CTSB CYB5A CYBB CYLD CYP11B1 CYP17A1 CYP19A1 CYP21A2 CYP2B6 DACT1 DALRD3 DBH DBT DCAF8 DCDC2 DCN DDOST DEK DGAT1 DHDDS DHTKD1 DLX4 DLX5 DMD DMPK DMXL2 DNA2 DNAAF4 DNAH1 DNAJC3 DNAL4 DNM2 DOK7 DPM3 DPY19L2 DRD4 DRD5 DSC3 DSG1 DSP DUOXA2 DYNC2H1 DYRK1A ECE1 EDC3 EDNRB EEF2 EFNB1 EGF EGFR EHHADH EIF2AK1 EIF4E EIF4G1 ELAC2 ELMOD3 ELP4 EMD EMX2 ENO3 EPB41L1 EPCAM EPHB2 EPHX1 EPO EPS8 EPS8L3 ERBB3 ERCC1 ERCC2 ERGIC1 ESPN ESR2 ESRP1 ETV6 EVC EXT1 EYA1 EYA4 EZH2 F11 F5 F8 F9 FANCA FANCM FARSA FBLN5 FBXO11 FBXO31 FCGR2A FCGR3A FGB FGF20 FGF3 FGFR1 FGFR4 FGG FHL1 FIG4 FLI1 FLNA FMR1 FOLR1 FOXI1 FOXO1 FRMD4A FSCN2 FSHB FTH1 FUCA1 FUT1 FUT2 FXR1 GAA GAB1 GABRA1 GABRA5 GABRG2 GAD1 GAL GALNS GAS2L2 GATA4 GATAD1 GATB GBA1 GCK GCNT2 GCSH GDF5 GDF9 GFI1 GGT1 GJA1 GJB3 GK GLB1 GLI1 GLI3 GLS GLUD1 GLUL GM2A GNAI2 GNAO1 GNAQ GNPTAB GNRH1 GNRHR GOT1 GOT2 GPC4 GPD2 GPR143 GPR88 GPX1 GRXCR2 GSN GUCY2D GUF1 GYG1 H6PD HABP2 HARS2 HBA1 HBB HCFC1 HCRT HDAC6 HEPHL1 HERC2 HEXA HJV HNRNPA2B1 HNRNPH2 HOMER2 HOXA13 HOXA2 HOXC13 HOXD13 HP HPGD HRAS HS6ST2 HSD11B1 HSPB3 HTT HYAL1 HYDIN HYOU1 IARS2 ICAM1 ICAM4 IDS IFNAR2 IFNG IFT27 IFT43 IFT57 IFT74 IGF2 IGF2R IGLL1 IGSF3 IKZF1 IL10RB IL12B IL17F IL18BP IL1B IL21 IL21R IL2RG IL31RA IL6R IL7 IMPDH1 INS INSR INTS8 INTU IRF2BP2 IRF4 IRF6 IRF7 ITGA2B ITGB2 ITGB3 ITM2B ITPR2 JAG1 JAK1 JPH1 JPH3 JUP KARS1 KCNA1 KCNA4 KCNE3 KCNJ11 KCNT2 KDF1 KDM5C KDM6A KDR KDSR KIAA0753 KIF14 KIF1A KIF1B KIF4A KIF7 KISS1 KISS1R KIT KITLG KL KLKB1 KMT2A KRAS KRT1 KRT13 KRT16 KRT17 KRT18 KRT4 KRT71 KYNU L1CAM LARS1 LARS2 LCAT LCK LDLR LEP LGR4 LHB LHX3 LHX4 LIM2 LIMS2 LIPA LMAN2L LMNB2 LMO2 LPAR6 LPIN1 LPP LRP1 LRP4 LRRC8A LTA LTBP2 LYRM4 MAD2L2 MALT1 MANBA MAOA MAP2K1 MAP2K2 MAPKAPK3 MAPT MARK3 MARS2 MATN3 MAX MBL2 MBTPS1 MBTPS2 MCM2 MCM5 MCM6 MCM8 MCPH1 MDH1 MDM2 MDM4 MECP2 MEFV MEIOB MEN1 MET METTL13 MID1 MID2 MIF MIP MKRN3 MKS1 MLLT10 MME MMP13 MMP14 MMP19 MMP2 MN1 MOG MPIG6B MPO MRAP2 MRM2 MRPL12 MRPL44 MRPS14 MRPS23 MRPS28 MRPS7 MRTFA MS4A1 MSH3 MSH5 MSH6 MSR1 MTHFD1 MTM1 MTPAP MYC MYCN MYH11 MYH14 MYH7 MYL4 MYLK MYOD1 NAGA NAGLU NARS2 NAT2 NCAPD2 NCAPH NDE1 NDUFA12 NDUFA13 NDUFAF2 NDUFB10 NDUFB11 NDUFB3 NDUFB8 NDUFB9 NDUFS8 NDUFV2 NEFH NEK1 NEK2 NEK8 NEK9 NEXMIF NF2 NGF NIN NKX2-5 NLRC4 NLRP1 NOL3 NONO NOS2 NOTCH3 NPC1 NPHS2 NPM1 NR0B1 NR2E3 NR4A3 NRAS NRIP1 NSD1 NT5C3A NTF4 NTRK1 NUMA1 NUP107 NUP133 NUP155 NUP160 NUP205 NUP214 NUP37 NUS1 OAT OCA2 ODC1 OFD1 OPA1 OPN1LW OTC OTOF PAH PAX6 PAX7 PBX1 PCCB PCK1 PCLO PCNA PDE1C PDE6D PDGFB PDGFRA PDGFRB PDK3 PEPD PER2 PER3 PET117 PEX11B PEX3 PFKM PGK1 PGM1 PGR PHC1 PHKA1 PHYKPL PICALM PIEZO2 PIGA PIGT PIK3R1 PKP2 PLAG1 PLAU PLCB3 PLCZ1 PLD3 PLEC PLEKHM1 PLG PLOD3 PML PMP22 PNKP PNLIP PNP PNPLA6 PNPLA8 POF1B POGLUT1 POLG POMK PPA2 PPARG PPM1D PPM1K PRCC PRDM8 PRDX1 PRF1 PRKAR1A PRKCA PRKCD PRKN PRNP PROS1 PRPH2 PRSS1 PSAT1 PSEN1 PSMB4 PSMB8 PSMB9 PTH PTPN1 PTPRF PTPRQ RABL3 RAC2 RAD21 RAG1 RAG2 RALGAPA1 RAP1GDS1 RAPGEF2 RARA RASGRP2 RBM28 RBM8A RBMX RBP3 RBP4 RBPJ RC3H1 RDH11 RDH12 REEP1 REEP2 RELA RELB REN REPS1 REST RFWD3 RHCE RHOH RIPOR2 RIPPLY2 RNASEH1 RNPC3 ROM1 ROR1 RP9 RPL15 RPL18 RPL26 RPL27 RPL35 RPL35A RPS15A RPS17 RS1 RSPO2 SALL2 SAMHD1 SARS1 SASH1 SASS6 SCN2A SCN4A SCN8A SCNN1A SCNN1G SCP2 SDHA SDHB SEC23B SEC31A SEMA3E SERPINA3 SERPINB6 SERPINC1 SERPIND1 SERPINF1 SET SETBP1 SGCD SGCE SH2D1A SH3KBP1 SHH SIGMAR1 SIK3 SIPA1L3 SKI SLC11A1 SLC14A1 SLC16A12 SLC18A2 SLC1A1 SLC25A10 SLC25A15 SLC25A20 SLC25A21 SLC25A32 SLC26A1 SLC26A2 SLC26A3 SLC26A4 SLC26A5 SLC2A1 SLC30A9 SLC34A1 SLC35A3 SLC39A14 SLC44A4 SLC52A3 SLC6A2 SLC6A8 SLC9A1 SLC9A3 SLC9A9 SLCO1B3 SLITRK1 SMC1A SNAP25 SOD1 SOS1 SOX10 SOX3 SOX5 SPATA16 SPECC1L SPNS2 SPRY2 SPTA1 SRC SRPX2 SS18 ST3GAL3 STAT5B STEAP3 STEEP1 STIL STT3B STUB1 SUMO1 SURF1 SYCE1 SYN1 SYT14 TAF1 TAF15 TAF4B TAL1 TAL2 TALDO1 TAP1 TAP2 TARDBP TARS1 TARS2 TBX22 TCN2 TCOF1 TCTN2 TDO2 TDP1 TDRD9 TENM3 TERT TFAM TFE3 TFG TG TGM3 TH THSD1 TIMM22 TK2 TLR7 TMC8 TMEM107 TMEM67 TNC TNF TNFRSF4 TNNI3 TNRC6A TOP1 TOP3A TOR1AIP1 TPM3 TRAF3 TRAF3IP2 TRAPPC14 TRIM32 TRIM36 TRIM44 TRIP4 TRNT1 TRPA1 TRPC3 TRPV3 TRPV4 TRRAP TSC1 TSC2 TSEN34 TSEN54 TSGA10 TSHB TSPEAR TSR2 TTC8 TUB TUBB2B TUBB6 TUFM TWNK TXN2 TXNRD2 UBA1 UBA5 UBE3A UCHL1 UFSP2 UNC119 UNC45B UQCC3 UROC1 USH1C USH1G USP45 VAX1 VSX1 VWA3B VWF WAS WASHC4 WDFY3 WDPCP WDR19 WDR45 WFS1 WIPI2 WNT3 WNT4 WT1 XBP1 XK XRCC1 XRCC2 XRCC4 YEATS2 YME1L1 ZBTB16 ZBTB42 ZCCHC8 ZFHX2 ZIC1 ZMYND15 ZNF408 ZNF513 ZNF687
